Gene lists read by software from the paper's tables and supplementary files (Rummagene). Names were converted to human gene symbols, whatever the organism studied; row order is not kept.

Genes (7): ESR1 LRP5 IL6 VDR MTHFR APOE PPARG
Column: v1.xml-Table_1-Gene

Paper: PMC4038269
